Paper: PMC12686701
Gene lists read by software from the paper's tables and supplementary files (Rummagene). Names were converted to human gene symbols, whatever the organism studied; row order is not kept.

Column: main.nxml-Table_1-Gene; main.nxml-Table_2-Gene
Genes (11): ARSB, BAK1, BCL2, CDKN2A, EGFR, FAS, ITGA6, NAF1, PRKCD, TFEB, VMP1

Column: BLOODA_ADV-2025-017345-mmc1.pdf-0-Nearest_genes
Genes (25): ARSB, BAK1, BCL2, DLC1, EGFR, FAS, FOXO1, GABARAPL1, GRID2, ITGA6, MAP1LC3A, MYC, NAF1, PARP1, PINK1, PRKCD, PRKN, PTEN, RB1, SRMS, TFEB, TNFSF10, ULK4, VMP1, WRAP53

Column: BLOODA_ADV-2025-017345-mmc1.pdf-6-Nearest_genes
Genes (23): ARSB, ATG14, BAG3, CAMKK2, CANX, DAPK1, EGFR, GRID1, GRID2, ITGB1, ITPR1, NRG2, NRG3, PEX14, PRKN, RAB11A, RACK1, RPTOR, SERPINA1, TP63, ULK4, USP10, WDFY3

Column: BLOODA_ADV-2025-017345-mmc1.pdf-38-Nearest_genes
Genes (24): ATG2B, BAG3, BCL2L1, CAPN1, DLC1, EDEM1, FOXO3, GOPC, GRID2, ITPR1, MAPK1, MAPK8IP1, MYC, NAF1, NRG3, PEX3, PIK3R4, PRKN, RAB1A, RAC1, RB1, SAR1A, TNFSF10, TP63

Column: BLOODA_ADV-2025-017345-mmc1.pdf-46-Nearest_genes
Genes (26): ARSA, BID, BIRC6, BNIP3, CAMKK2, CCL2, CXCR4, DAPK1, DLC1, EIF2S1, ERBB2, FOXO3, GFI1B, GRID1, GRID2, ITGB1, ITPR1, MTOR, NRG3, PPP2R5B, PRKN, RB1CC1, SRGAP2, TP63, TSC1, WIPI1

Column: BLOODA_ADV-2025-017345-mmc1.pdf-56-LIF
Genes (26): CCL13, CCL2, CCL7, CCL8, CD274, KITLG, LIFR, LTA, MMP10, NRTN, NTF3, OSM, SIRT2, SLAMF1, STAMBP, SULT1A1, TGFA, TNF, TNFRSF11B, TNFRSF9, TNFSF10, TNFSF11, TNFSF12, TNFSF14, TSLP, VEGFA
